Source: Rummagene, which extracts columns of genes from supplementary tables. Genes are given as human symbols even where the study used another organism, and not in the table's order.

Genes (502): AAMP ABAT ABCA1 ABCD1 ACAA1 ACSL1 ACTA2 ACVR2B ADAD1 ADAM17 ADAMTS10 ADAMTS17 ADCY8 ADCYAP1 ADRB1 AGT AK2 AKR1B1 ALDH1A2 ALPK2 ALS2 AMHR2 AMMECR1 ANKFY1 ANKRD36B ANXA1 ANXA2 ANXA6 ANXA7 AP1M1 APOBEC1 ARHGAP45 ARL1 ARL3 ASAH2 ASAP3 ASPN ATF4 ATG101 ATG3 ATL3 ATP1A3 ATP5PB ATXN3 B3GALT2 BAG1 BCL11B BLOC1S6 BMI1 BYSL C11orf87 C1orf21 C4BPA C8G CA13 CA7 CABP1 CACHD1 CACNA2D3 CACNB2 CAMSAP1 CASP8 CCDC116 CCL21 CCNJ CCR7 CD151 CD1B CD28 CD40LG CD44 CD59 CD5L CDC27 CDCA2 CDK9 CDKN1A CEACAM4 CFAP161 CHD2 CHD4 CHRM3 CITED1 CLEC2D CLEC4D CLPTM1 COL5A2 COMMD4 COQ10B CORO1C COX6A1 CPE CPSF6 CPT2 CPZ CRCP CREB5 CRIM1 CSE1L CSF1R CSNK2A2 CST9L CTSB CUL1 CUL5 CXCL9 CYB561 CYB5A CYC1 DAPK1 DCC DCTD DCX DGKD DHRS7C DIRAS2 DNM2 DPT DYNC2H1 DYNLL1 E2F3 EBF2 EGR1 EGR2 EGR4 EHBP1 EHD1 EHD4 EIF6 EML2 ENO1 ENOX1 EPDR1 ERI2 EXO1 EZR F2R FABP5 FAM162A FAM20A FAM32A FAS FBLN2 FBN2 FBXO9 FEZ2 FGFR4 FLII FLT1 FLT4 FMO2 FOXO4 FUT7 FZD8 GABRR3 GALNT4 GAST GCK GFI1 GFI1B GGTA1 GMFB GMPR GNAI2 GNAO1 GPER1 GPI GPR3 GRHL3 GRID2 GRK2 GRN GSPT1 GSTO2 GTF2H3 GTF3C2 H2AZ1 H3C3 H3C6 H3C7 HERPUD1 HHAT HLA-DPA1 HLA-F HMGB1 HMGB4 HMGCR HMGN2 HOXC13 HRH3 HS2ST1 HSP90AB1 HSPA8 HSPA9 HSPD1 ID1 ID2 IFIH1 IGFBP5 IGFBP6 IHH IKBKB IL2RA IL34 IL6R ING2 ING3 INTS13 IPMK IQGAP1 IRAK3 IRF2 IRS1 IRX2 IRX4 IRX5 ISG20 ITGAV ITGB1BP2 ITGB3 ITGB6 ITM2C JAKMIP1 JMJD1C JOSD1 JUND KAT2A KBTBD12 KBTBD7 KCND3 KCNK3 KCNN1 KCNN3 KDM3A KDM4C KEAP1 KIF3A KLF1 KRT78 KRTAP2-4 L1CAM LAT LAX1 LCLAT1 LEP LGALS9 LHX6 LILRB4 LIPG LLGL2 LMO1 LONRF3 LRCH2 LRP12 LRP8 LRRFIP1 LRRK2 LTAP1 LUZP1 MAF MAGEB2 MAGOH MAL MAP1A MAPKAPK2 MAPRE1 MARCHF1 MED13 MED26 MEIS2 METAP2 MGST3 MIS18A MLANA MMP14 MPI MPL MPPED2 MRPL11 MRPL47 MRPL53 MRPS34 MSS51 MSX2 MTRES1 MTURN N4BP1 NAA10 NACC1 NCAM1 NCK2 NCOA3 NCOA6 NCR2 NDP NDUFS7 NDUFV1 NECAP1 NEK8 NELL2 NES NF1 NFAT5 NFIB NFIX NFKBIA NGF NHLH1 NIPBL NLRP1 NLRP3 NOCT NPAS3 NPL NR6A1 NRAS NRIP1 NT5DC1 NTS NUP214 NXNL2 OLR1 OPRD1 OR6K3 P2RX3 P3H4 PAG1 PAPSS2 PARK7 PCMT1 PEX5L PGF PHB2 PHF21A PHLDA1 PIAS3 PIH1D2 PINK1 PIP5K1C PLA2G4B PLEKHG6 PML PNKD PNOC PNPO PNRC1 POFUT1 POLD4 POLR2L POU2F3 POU3F4 PPL PPM1A PPM1B PPM1E PPME1 PRAC1 PRDM10 PRDM12 PRDM16 PRKCE PRR16 PSMB8 PSMC4 PSMD1 PSME4 PSMF1 PTCD1 PTMS PTPN9 PTPRC PYCARD R3HCC1L RAB38 RAB43 RAG1 RALGDS RBMY1J RECK RECQL RELL1 REN RETSAT REXO2 RFTN1 RGS14 RHBDL3 RHOB RICTOR RIGI RIOK3 RNF125 RNF128 RNF14 RNF8 ROCK2 RPL5 RRAD RRS1 RSF1 RSPO2 SCAMP2 SCG2 SCGB1C1 SCN4B SCNN1B SCRN3 SEL1L SERPINB9 SH3D19 SIPA1 SKAP1 SLC12A4 SLC15A1 SLC18A3 SLC1A4 SLC20A1 SLC22A23 SLC3A2 SLC4A10 SLC4A2 SLC5A7 SLC71A2 SLC9B1 SLCO5A1 SLIT2 SNAP47 SNIP1 SNRNP27 SON SOX13 SPANXN1 SPATA18 SPATA6 SPG21 SPOCK2 SRCIN1 SREBF2 SRGAP1 SRGN SRSF11 SRXN1 SSH2 ST3GAL2 STAT5B SVIL SYNPO TAB3 TAC3 TBCA TCF7L1 TCIRG1 TEAD1 TECR THOC6 TIMM10 TIPE2 TKT TMEM71 TNFSF13 TNFSF4 TNNI1 TNRC6A TOLLIP TOR1AIP2 TP63 TPGS2 TPM3 TRIM25 TRIM37 TSFM TSLP TUBG1 TXN TXNIP TXNL4A UBASH3B UBE2E3 UBE2I UBE2R2 UBE4B UPP1 USP49 VAMP5 VAT1 VCL VEGFB VPS37B VPS8 VXN WNT3 WNT3A WNT5A WNT5B ZBTB1 ZDHHC24 ZHX2 ZIC2 ZMYND11 ZNF280D ZNF467 ZNF608
Column: EMS117977-supplement-Supplementary_Data2.xlsx-6235_preselected_GeneSets-Unnamed_243
Caption: run the final BubbleMap analysis, we used a total of 24 selected gene sets (**Supplementary Data 2**)

Genes (501): A1BG AADAC AAMP AARSD1 AASS ABL1 ABLIM2 ABR ACAN ACKR1 ACTR5 ACVR2A ADAMTS17 ADAMTS19 ADGRF1 ADGRF5 ADGRG6 AGBL2 AKIRIN2 ALDH1A3 ALK ALPK1 AMHR2 ANGPTL4 ANKRD2 AOC2 AP1M1 APBA3 APOBEC3B APP ARHGAP4 ARPC1A ASAP1 ASB15 ASB2 ATF3 ATG14 ATIC ATP1B1 ATP2B2 ATP4A ATP5MC3 ATP8B1 ATXN10 AURKB AVPR1B BAHD1 BARD1 BBS4 BCAN BMPR1B BTAF1 BTF3L4 BTG1 C1D C1QBP C1QTNF3 C1QTNF6 C1orf87 C3 C4A CA4 CA9 CADM1 CALCA CANX CAPG CARMIL2 CATSPER2 CBL CCDC112 CCDC14 CCL11 CCR6 CCT3 CD164 CD248 CD3G CD5 CD58 CD70 CD81 CDC42 CDH2 CELF6 CFD CGNL1 CHD2 CHD5 CHI3L1 CHM CHML CHPF2 CHST7 CLEC9A CLIC3 CLIC6 CLTC CLYBL CMKLR2 CNNM1 CNTN2 CNTN4 CNTROB COL4A4 COL4A5 CORO1A CORO2A COXFA4L2 CPSF2 CRACR2B CRCP CREB1 CRIM1 CSK CSNK2A2 CSTA CTSV CUEDC1 CUL7 CXCL12 CYP1B1 CYP26B1 DBH DCLK1 DCSTAMP DDIT4 DDX46 DEFB126 DENND2A DHRS7B DLC1 DLG4 DNAJC15 DSG1 DYRK1A E2F5 ECE1 EDNRA EEF1D EGR4 EIF4E1B ENG ENO1 ENOX1 ETFBKMT EXOC3L2 EZR F11 F2 FAM149B1 FAM174A FAM174B FAM20B FAM91A1 FAT1 FERMT3 FEZF2 FGR FLT1 FLT3 FN3K FST FUT4 FYN GBA1 GBP2 GCG GDF5 GIMAP1 GNL3L GNS GPLD1 GPNMB GPR4 GPRC5A GRP GSPT1 GTF2A2 H2AC17 H2AC6 HADHA HAND1 HAVCR2 HDAC1 HDAC4 HDAC6 HERC6 HERPUD2 HEXA HIC1 HIF1AN HIPK3 HK2 HMCN1 HMGN1 HMSD HNRNPM HOMER3 HOXC11 HPCAL1 HRH3 HS3ST2 HS6ST3 HSBP1 HSPG2 HYAL2 HYDIN ID3 IFI30 IFNA13 IFNA8 IKZF1 IL1B IL1RAPL1 IL36R IL6 IL6ST INSM1 IQGAP2 IRF2 IRF7 IRX5 ITGA1 ITGA2 ITPRIPL2 IVL IVNS1ABP JAKMIP1 JUN KAZALD1 KBTBD8 KCNA2 KCNJ16 KCNN3 KCNN4 KDM4C KIF5C KLF11 KLF7 KLK9 KLRK1 KRT1 KRT85 LAMC2 LAPTM4B LCE1F LCK LHFPL2 LMF2 LPAR1 LRCH3 LRMDA LRRK1 LSM4 LTBP2 LYZ MAF MAFF MALT1 MAP1B MAP2K1 MAPK14 MAPKAPK3 MAT2A MATCAP2 MDGA2 MDK MED13 MED24 MED26 METAP2 MICU1 MIF4GD MLEC MMACHC MMP19 MNT MPC1 MPDZ MRGPRF MSH6 MYH3 MYO1F MYOD1 NAGS NCAN NCOA2 NCOA6 NEDD4 NEU1 NF1 NFATC1 NFATC2 NFIA NFIB NFRKB NIBAN1 NIPBL NLRP6 NOD1 NODAL NOTUM NPPA NPTX1 NR4A3 NR5A2 NREP NRTN NTN1 NUCLEOLIN ODAPH ODC1 ODF1 OLFM4 OPHN1 OPRL1 OR2L8 OR2T5 P2RX1 P2RX4 P2RY13 PAFAH1B1 PANK1 PAX3 PCDHA1 PCGF2 PDGFRA PDSS1 PELI2 PELO PEX14 PGLYRP1 PHF20L1 PHYH PI4KA PIK3R2 PIN4 PIP4K2A PLA2G1B PLA2G2F PLA2G6 PLAAT3 PLEKHA1 PLEKHH2 PLRG1 PLXNA3 POFUT1 POLR1E POU2F1 PPP1R15A PRDM10 PRDM13 PRKACA PROS1 PRPF40A PSMD14 PSMD3 PTN PTPRA PTPRC QTRT2 RAB3GAP2 RAD1 RAE1 RAET1E RAN RBBP8 RBMS2 RCC1 RCSD1 RERE RGS14 RHPN2 RIMS3 RIPOR2 RNASE6 RNF111 RNF44 ROR2 RPA3 RPL13A RPL28 RPP38 RPSA RSF1 RTF1 S100A11 S1PR1 SAMD12 SCD5 SCG2 SCRN3 SDHD SEC14L3 SELENOS SEMA6A SERPINA4 SERPINI1 SETD2 SGK3 SH3BGRL3 SH3BP1 SHC3 SHCBP1 SIRT3 SLA SLC25A12 SLC25A24 SLC25A41 SLC26A11 SLC35B1 SLC35B3 SLC7A7 SLIT1 SMARCA2 SMPDL3A SNRPB SOCS7 SOX21 SOX5 SP1 SPAG11B SPEG SPINT1 SPOCK2 SPON2 SPRR2A SPRR2B SRRT STARD7 STK10 STOML2 SULT1E1 TAF4 TBCC TBL1X TBL2 TBX3 TCF15 TCF21 TCF7L2 TDRD7 TFDP2 THBS2 TIMM10 TIMM22 TIMP4 TMEM165 TMEM182 TMEM201 TMEM229B TMEM38A TMEM59L TMPRSS9 TNFRSF13B TNFRSF19 TNFRSF1B TNFSF15 TOM1L1 TPGS2 TPM3 TRIB1 TRIM22 TSPAN6 TSPOAP1 TSPY1 TSSK2 TXN U2AF2 UBA52 UBE2J1 UBE4B UBL3 UBR5 UBXN1 UBXN4 UGT2B28 ULK2 USP2 USP7 VANGL2 VASP VCP VEGFA VPS26B VPS52 WIPI2 WNT5B YWHAH YY1 ZBTB43 ZBTB46 ZCCHC7 ZFP36 ZFP91 ZFPM2 ZFYVE21 ZFYVE26 ZIC4 ZNF225
Column: EMS117977-supplement-Supplementary_Data2.xlsx-6235_preselected_GeneSets-Unnamed_244
Caption: run the final BubbleMap analysis, we used a total of 24 selected gene sets (**Supplementary Data 2**)

Genes (493): ABCB9 ABI3BP ACVR2A ADAM15 ADAMTSL4 ADGRE1 ADGRG6 ADGRL3 ADH1B AGER AGL AHI1 AKR1C1 ALDH1A1 AMBP AMPD2 ANPEP APOC1 AQP5 ARHGAP24 ARID4A ARTN ASPH ASS1 ATF3 ATF7 ATG12 ATIC ATP1A1 ATP1B4 ATP6V0E2 ATP6V1F B2M B3GALT2 B3GNT5 BAHD1 BCL2L1 BCL9L BDNF BEX3 BEX4 BGN BPIFA1 C2orf15 C4orf50 C8orf33 CA3 CA4 CACNA2D4 CACNB4 CACNG4 CADPS CADPS2 CALHM2 CAMK1 CAMK2A CAMK2D CBFA2T3 CBLB CCDC116 CCDC14 CCDC174 CCDC6 CCL23 CD207 CD27 CD40LG CD55 CDH1 CDH5 CDKN2C CELF3 CELF4 CEMIP2 CFL2 CHD2 CHRNG CHUK CIB1 CIBAR2 CILK1 CLDN2 CNR1 CNTD1 COL4A3 COL4A4 CORO1B COX7A2 CRABP2 CREB1 CREB3 CRH CRLF2 CSTB CTDSPL2 CTNS CWF19L2 CXCL9 CYB5R3 CYB5R4 CYC1 CYP11A1 CYP26B1 CYP4F12 CYP8B1 CYTIP DAXX DAZL DBI DBN1 DCX DEFB126 DENND1B DENND3 DENND5A DEPDC7 DHRS7B DHX15 DHX58 DIXDC1 DLG5 DNAH9 DNAI1 DNAJC8 DOCK2 DRD4 DSC2 DSCAML1 DSG1 DTX3 DYRK1B DZANK1 EBF3 EDN1 EEF1E1 EHF EMSY EOMES EPB42 EPO ERF ERG ESR1 ESRP2 ESRRA EVA1A EYA1 FABP6 FBXL5 FCRLB FETUB FEZF2 FGF12 FHOD3 FKBP2 FKBP5 FLOT1 FOXN1 FOXP1 FTHL17 FZD2 GAB2 GALC GAPVD1 GAS6 GASK1B GCC1 GGTA1 GIMAP6 GLI3 GNG2 GNL3L GPR15 GPR27 GPR4 GPSM3 GRWD1 GSAP H2AC6 H3C1 H3C11 H3C2 HAND2 HAUS3 HCK HEMK2 HERC6 HEYL HIC1 HK2 HLA-DMB HMCN1 HMGA2 HMGCS2 HNRNPUL1 HOXA9 HOXC11 HPCAL1 HS6ST3 HSP90AB1 HSP90B1 HSPA1L HSPD1 ICOSLG ID3 IFIT3 IFNB1 IFNE IFT43 IGFBP5 IL18 IL1RN IL2RA ING4 INHBA IQCF2 IRAK2 IRF1 IRF2BPL IRF4 IRX6 ITGAL ITGAV JAK1 JAML JUN KCNH5 KCNN2 KDR KIF26A KIFAP3 KLF11 KLK13 KRR1 LACC1 LAMA5 LAMTOR2 LCLAT1 LDHA LEP LGALS8 LHFPL6 LIPC LMTK2 LONRF3 LPAR2 LRCH2 LRRC17 MAF MAGEA2 MAGEA6 MAP1A MAP3K3 MATR3 MED13L MED26 METTL1 METTL25 MOCS3 MR1 MRGPRX2 MRPL35 MRTFA MT1F MT1G MTUS1 MYBPH MYH14 MYL11 MYL6B MYO5A MYOC N4BP1 NCK1 NCKAP5 NDP NDST1 NDUFA7 NDUFS5 NELL1 NEXMIF NFATC4 NFIA NHERF1 NIPBL NLRP1 NNAT NOTCH1 NPTX2 NR1H3 NR2C2 NRG1 NRG2 NRIP3 NUDCD3 OCA2 OLFM1 OR2AK2 OTULINL OXT P2RY1 P4HA2 PAK3 PBX3 PCDHGC3 PCK2 PCSK7 PDGFRB PGF PHLPP1 PIAS1 PIAS3 PICALM PIK3R2 PIK3R3 PLA2G12B PLA2G4D PLA2G6 PLAA PLAGL1 PLCD1 PLET1 PMEPA1 PMP22 PNMA6A PNOC PNPT1 POFUT1 POLA1 POLA2 POLD4 POMP POU3F1 POU3F4 PPIB PPM1A PPP1R9B PPP2R2D PPP3CA PPP4C PPP6R2 PRDM10 PRDM12 PRKAG2 PRM1 PROCR PRPH PRR18 PSEN1 PSMB8 PSMC3IP PSMD6 PSMD7 PSMF1 PTCHD1 PTGER4 PTK7 PTPN6 PTPRK PYGB PYY RAB21 RAB6B RAD9A RAG1 RALGDS RASGRP3 RBM3 RBP4 RCN2 RDH10 RDH11 RFFL RFNG RGMA RGP1 RIPK2 RMI2 RNASE6 RNF145 ROCK1 ROCK2 ROM1 RPL35A RPS16 RPS18 RPS27L RRM2 S100A2 S100A7 S1PR3 SALL3 SAMHD1 SAMSN1 SCARB1 SCD SCG2 SCN4B SEC16A SELE SERPINB4 SETD2 SETDB2 SEZ6 SGCB SGTA SHTN1 SLAMF1 SLC10A3 SLC12A2 SLC16A5 SLC22A10 SLC25A4 SLC26A1 SLC35E1 SLC35F1 SLC41A2 SLC6A9 SMAD3 SNX10 SOCS2 SOD1 SOD2 SORBS3 SPAST SPRY4 SRPK2 STAMBP STX8 SULF1 SYT8 TACSTD2 TAF1D TBC1D22A TBL1X TECR TGFB2 TGFBR1 THAP3 THBS1 THEMIS2 THSD7B TIMM10 TMBIM4 TMC7 TMED4 TMEM120A TMEM125 TMEM222 TMX1 TNFAIP2 TNFSF13B TNIP1 TNN TNNT2 TNRC6B TNXB TP63 TPD52 TPM4 TPPP3 TRADD TRIB1 TRPV4 TSC22D3 TSSK3 TTC39B UBA52 UBALD2 UBC UBE2N UBE2R2 UBE3A UBL3 UCHL3 UCP3 UGT2B15 UTP18 UTP20 VAMP1 VAPB VCL VEGFC VPS4A WASF1 WDR83 XPO1 ZEB2 ZFY ZMYM1 ZMYND11 ZNF608 ZPR1
Column: EMS117977-supplement-Supplementary_Data2.xlsx-6235_preselected_GeneSets-Unnamed_245
Caption: run the final BubbleMap analysis, we used a total of 24 selected gene sets (**Supplementary Data 2**)

Genes (490): ACAT1 ACTC1 ACTN4 ADAM20 ADGRF1 AGER AICDA ALDH18A1 ALDH1A1 ALDH1A2 ALDH5A1 ANGPTL4 ANOS1 ANP32A ANXA7 ANXA8 APOC2 APP ARCN1 ARHGAP9 ARHGEF10 ARHGEF10L ARL2 ARPP19 ASS1 ATF4 ATG13 ATP2A3 ATP2B4 ATP2C2 ATP6V0A2 ATP9A ATXN1 B4GALT1 B4GALT5 BCAR3 BCL11A BCL2L11 BEND4 BIRC2 C1QTNF6 CA9 CABP7 CACNA1G CASQ2 CBR3 CCDC174 CCDC82 CCL19 CCL2 CCND1 CCT2 CD69 CD70 CD72 CDC14A CDC34 CDK1 CEBPB CEBPD CELF4 CEP95 CHAD CHCHD10 CHD2 CHM CHMP2B CHRM1 CHRNA6 CKS1B CLCN7 CLDN2 CLEC4C CLEC7A CLINT1 CMA1 CNR1 COL9A2 COMMD3 CPLX2 CPQ CRABP2 CRACR2B CREB1 CRH CRISPLD1 CRK CSTL1 CTDSPL2 CTSH CXCR3 CXXC1 CYB5R1 DACH2 DAG1 DBT DDC DDX17 DDX51 DEDD DEFB4A DEPTOR DHRS4 DICER1 DIO1 DISC1 DMP1 DNAI1 DNAI4 DNAJB1 DNM1 DOCK10 DOP1A DSC1 DSG1 DYRK1A DYRK2 EHD4 EIF2B5 EIF4G2 ENO1 ENOX2 EPAS1 EPN2 ERF ERRFI1 ESRRB ETV6 EVI2A EZH2 FAF1 FAM111A FAM76A FBLN5 FETUB FFAR3 FGA FGB FGF10 FGF14 FHOD3 FIGN FRMPD1 FST GABRR2 GAPDHS GCAT GCG GEN1 GFI1 GJD2 GLMN GMFG GNA13 GNAL GNAO1 GNB2 GPC6 GPHA2 GPHN GPR17 GRSF1 GSTM1 GTPBP2 HIPK1 HK2 HLA-DRB1 HLA-DRB4 HMBOX1 HMCN1 HMGN1 HMGN4 HNRNPA1 HNRNPM HOXB4 HP HS3ST2 HS3ST3A1 ICA1 IFI27 IFIH1 IFNA5 IFNL2 IGF1R IGFBP3 IKBKG IL1B IL2RA IL31RA IL33R IL6 IL6R IL6ST IP6K2 ITGA6 ITGB1BP2 ITGB7 JMJD1C JTB KAT2A KBTBD12 KCNH1 KCNJ14 KCNMA1 KCNN3 KCTD4 KDR KIF16B KIFBP KLF3 KLK1 KNL1 KPNA2 KPNA3 KRAS KRT19 KRT23 KRT8 KRTAP17-1 KRTAP19-7 KRTAP5-5 L3MBTL2 LANCL1 LAT2 LCAT LCN2 LCP1 LENG9 LGALS14 LONRF3 LRRC26 LSM12 LTN1 M1AP MAF MAGEB1 MAP1A MAP9 MAPK8IP3 MAPKBP1 MAPRE1 MAPRE3 MARCO MATN2 MCF2L MCOLN3 MED26 MEX3B MICU1 MID1 MINDY3 MOB4 MPI MPP1 MRPL55 MSH3 MSH5 MSN MSTN MT2A MT3 MTURN MTX1 MYEF2 MYO18A NAP1L2 NAPB NCK1 NDUFA13 NDUFS4 NEFM NEU1 NFIB NHERF1 NIBAN1 NLRP6 NLRX1 NME4 NOSIP NPNT NR2F2 NR3C1 NRG2 NRXN1 NUDT21 NUDT6 NUMA1 NUP98 NUSAP1 ODC1 OLFML2B OR2L3 OR5B12 OR6C3 PAFAH1B1 PAFAH1B2 PCGF1 PDCD5 PDE6D PDK1 PDZD11 PGPEP1 PHOX2A PI4KB PIAS1 PIAS3 PIEZO1 PIGP PIK3C3 PIK3R3 PIK3R6 PJA2 PKP1 PLA2G4F PLAGL2 PLBD2 PLCB1 PLCD4 PLOD1 PLPPR1 PLXNA3 PMEPA1 PNKD POC1B POFUT1 POLR2M POSTN POU3F1 POU3F4 PPBP PPID PPM1H PPP1R12A PPP1R15A PPP1R3D PRDM10 PRDM13 PRELID1 PRKACG PRKCQ PRKG1 PRRX1 PRSS12 PSMB5 PSMD10 PSMD9 PSME4 PSMF1 PTGER3 PTN PTPN5 PTRH1 PTRH2 RAB11A RAB3GAP1 RABEPK RAD17 RAD18 RASL11B RBFOX3 RBMX2 RCSD1 RECQL5 RHEBL1 RHOB RNF125 RNF144B RNF187 RNF40 RNF43 RNF44 ROPN1 RPA3 RPL11 RPL19 RPL7 RPS23 RPS6KB1 RRM2 RSF1 RTL10 RUNX3 RUSC1 S100A11 S1PR1 SAFB2 SAMD4B SAT1 SCARB1 SCD SCFD2 SCN7A SCUBE3 SDC2 SELENOM SELENOP SELENOT SERPINE1 SERPING1 SERTAD1 SFPQ SFXN3 SGCB SH3BGRL2 SHISA7 SHROOM3 SIRT1 SKAP1 SKAP2 SLC16A3 SLC17A6 SLC17A9 SLC25A1 SLC29A1 SMOC2 SNCA SNX7 SORT1 SOS2 SOWAHC SOX10 SPRED1 SPSB4 SPTBN4 SRCAP SRD5A1 SRRM2 ST6GALNAC4 ST8SIA1 STAT5B STC1 STX12 STXBP6 SUMO1 SUSD4 SYNPR TAC1 TCEA3 TDRP TERF2 TET3 TFDP2 TFR2 TGFB1 TGFB2 TGM3 TIMM10 TKT TLR6 TLR7 TMOD2 TNFRSF11A TNFRSF11B TNFRSF4 TNIP2 TNXB TOMM7 TP63 TPM4 TRIB1 TRMT5 TSLP TSPAN31 TSSK2 TUBGCP4 TYMS UBE2D3 UBIAD1 UGT1A1 VAT1 VPS37B WDR13 WDR4 WFS1 WNT4 WNT7B XBP1 XYLT1 YES1 ZBTB1 ZBTB6 ZDHHC24 ZFP91 ZFPM2 ZIM3 ZNF107 ZNF207 ZNF407 ZNF706 ZNHIT1
Column: EMS117977-supplement-Supplementary_Data2.xlsx-6235_preselected_GeneSets-Unnamed_246
Caption: run the final BubbleMap analysis, we used a total of 24 selected gene sets (**Supplementary Data 2**)

Genes (480): ABL2 ADAMTS9 ADARB2 ADGRG4 ADIPOQ ADRA1B AGK AHR AKAP14 ALDH1A2 ALPL ANGPT4 ANKRD39 ANXA8 ANXA9 AP1M1 APCS APOA2 AREL1 ARHGAP25 ARHGAP42 ARL4C ARL6IP5 ARPC3 ARRB2 ART3 ATG3 ATP6V0A1 ATP8A2 AVPI1 BABAM2 BAX BBS2 BDNF BLMH BMF BMP6 BSPRY C1QTNF4 C1QTNF8 C4BPB CA2 CA4 CACNA1H CACNB3 CALM1 CALM3 CAPG CAPN12 CASP10 CASQ1 CAT CAV1 CBL CCDC102A CCKAR CCL1 CCL2 CCL3L3 CD14 CD276 CD40 CD40LG CD6 CD7 CD83 CD8B CD93 CDC42 CDCA3 CDCA5 CDH10 CDK10 CDKL5 CDR2 CDYL CELF6 CEP120 CEP15 CEP170 CEP250 CFD CFLAR CGN CHADL CHRNB2 CHST1 CILK1 CKAP4 CLDN7 CLEC2B CLIC1 CLPTM1L CLU COL4A3 COL8A1 COPA CPNE6 CRACR2B CRADD CREB5 CRK CRYAB CRYZ CRYZL1 CSAD CTSA CTSO CWC27 CXXC5 CYB5A CYP1B1 CYP2F1 DDIAS DGKK DNAJC6 DTX2 DUOXA1 E2F1 E2F6 EBNA1BP2 ECHDC2 EGFR EGR3 EHD1 EIF1 EIF3C ELFN2 ELOVL3 EMG1 EMILIN1 EMSY EMX2 ENO2 ENPEP ENTPD5 EXOC4 FAM76A FAM86B1 FAM91A1 FASLG FBXO30 FECH FEM1A FEV FGA FGL2 FKBP2 FLI1 FOXN2 FUCA1 GABARAPL1 GADD45A GADD45B GALM GATD3 GBP1 GCHFR GGT6 GJA4 GJB6 GLRX GMIP GNA12 GOPC GPR3 GPRC5D GSPT1 GSTP1 GTF3C1 H3C3 H6PD HAS2 HCK HCRT HHIPL2 HIC1 HLA-DPA1 HLA-DQA1 HLA-DRA HLA-DRB4 HOXB1 HPX HS3ST2 HS3ST3A1 HSPB8 ICA1 ICAM2 ID2 IFIT2 IFIT3 IFITM1 IFNB1 IFNK IGF1R IL1A IL22RA2 IL33 IMMT ING1 INPP4B INPP5F IPO9 IQGAP1 ITPKA ITPKB ITPRIPL1 IVNS1ABP JADE1 KATNBL1 KCNE5 KCNK3 KCNN3 KDM1A KDM3A KDM4A KHK KIAA1549L KIF23 KL KLF5 KLRK1 KPNA3 KRT85 LCAT LGALS9 LIMCH1 LIPH LLGL2 LONRF3 LPCAT3 LRMDA LSM12 LSP1 LTF MAF MAPK10 MAVS MC4R MEIS1 MINK1 MOB3C MORC3 MR1 MRFAP1 MRPL17 MRPL19 MRPL48 MRPS12 MRPS18B MSI1 MSI2 MT1E MTFR1L MTPN MUC1 MYO10 MYO18A MYO9B MYOF MYRF NCDN NCR3 NDRG2 NEDD4L NEFH NELL2 NF1 NFAT5 NFATC1 NGFR NIBAN1 NIPBL NKRF NPHS1 NR3C2 NREP NRG3 NT5C3A NUAK1 NUDT6 NUMBL NUPR1 OAS1 OAZ1 OR1L4 OR2M2 OR6C3 OR8U3 OSMR OTUD4 OXER1 OXR1 PAQR7 PCDHGC3 PCGF3 PCLO PCSK2 PCYT1B PDCD10 PDGFRA PDGFRB PDK2 PDK3 PDP1 PEDS1 PENK PEX11B PEX3 PHC2 PHF2 PHLPP1 PIK3IP1 PIK3R1 PIK3R4 PIM2 PIN4 PLA2G7 PLAAT3 PLAUR PLOD3 PLTP PMPCA PNKD PODXL2 POMC PON1 POU2F1 POU3F4 PPM1A PPM1G PPM1L PPP1R2 PPP2R1A PRDX1 PREX1 PRICKLE2 PRKAR2A PRKCD PRPF18 PRPSAP1 PRRG2 PRRX1 PRUNE2 PSD PSMB8 PSMD13 PTGDS PTK2 PTK2B PTMA PTPN1 PTPN4 PTPRC PTPRN2 PTPRO PXK QPRT RAB10 RAB6A RAD21 RAG2 RARA RASSF2 RBM15B RCAN1 REL REXO2 RGS9 RIMS3 RIN2 RNF128 RNF182 RNF5 ROM1 RRAS2 RRP36 RUBCN RUNDC3B RUNX1T1 RUVBL1 S100A4 S100A8 SASH3 SAXO6 SEC24D SEMA3A SEMA3E SERINC1 SERPINB2 SF3B1 SF3B4 SH2D1A SH3BP2 SHISA7 SHKBP1 SIKE1 SIRT1 SKAP1 SKIL SLC1A1 SLC25A31 SLC25A32 SLC30A4 SMARCAD1 SMOC2 SNAPIN SNCG SND1 SNRNP25 SNRNP27 SNRNP48 SOX9 SP110 SP7 SPARCL1 SPINT2 SSBP1 SSBP3 STK39 STOX2 STX17 STXBP1 SUN2 SUSD4 SYNGR2 SYNPO SYNPR TAB1 TACSTD2 TAPT1 TBC1D10C TBL1Y TECPR1 THBS1 THOC6 TIAM1 TIMM13 TIMM50 TLR1 TLR9 TMBIM6 TMEM129 TMEM47 TMEM62 TMEM88 TNFRSF9 TNFSF9 TNS1 TNS3 TOGARAM2 TOR4A TOX TP63 TPPP3 TRAF2 TRIB1 TRIP11 TSNAX TSPAN5 TSSK3 TTC27 TTI1 UBB UBE2R2 UBL3 WBP1L WDR12 WDR20 WDTC1 WLS WNT2B WWP2 XRCC5 YWHAZ ZFPM1 ZNF221 ZNF287 ZNF337 ZP4
Column: EMS117977-supplement-Supplementary_Data2.xlsx-6235_preselected_GeneSets-Unnamed_247
Caption: run the final BubbleMap analysis, we used a total of 24 selected gene sets (**Supplementary Data 2**)

Genes (464): ABCA7 ABCB7 ACKR1 ACTR2 ADCY4 ADO AHI1 AK3 ALDH1A1 ANKRD17 ANKRD27 ANXA7 AOX1 AP4M1 ARHGAP29 ARHGEF11 ARID4B ARL4D ARL5C ARL6IP5 ASAH1 ATP2C2 ATP5MC3 ATP6V1D ATXN7L2 B3GALT2 B4GALT5 BANK1 BATF2 BCS1L BEND4 BIRC3 BMF BRINP3 C16orf54 C1QBP C1QTNF6 C1QTNF7 C1QTNF8 C1S CAPG CAST CAVIN1 CCDC178 CCL7 CCN2 CCR5 CD70 CDAN1 CDC25A CDC40 CEBPA CEBPB CFI CHD2 CHD6 CHIA CHUK CIB1 CLDN9 CLN3 CLPB CNIH4 CNN1 CNNM1 CNNM4 COL13A1 COL4A1 COL4A3 COL6A3 COLEC12 CPSF6 CRP CRYM CTSB CXCL10 DCN DCX DDX4 DDX43 DEK DENND2C DEPDC7 DHODH DHRS3 DNAH17 DNAJB2 DNAJC12 DNAJC9 DNASE2 DNM1 DNM1L DOCK4 DPY30 DSTN DTNA DTX2 DTX3 DYNLL1 EDN1 EGF EIF1AX ENO2 ERBB4 ERLIN2 FABP6 FADS2 FBXW9 FGF12 FGF7 FHOD1 FIGN FKBP4 FKBP8 FLCN FLNA FLOT2 FMN2 FOXB2 FSCN1 FXYD1 GABARAP GABBR1 GABRA2 GC GCM1 GHRL GJA1 GLCE GLRX5 GLS2 GLYR1 GNAS GNB3 GNB5 GNL3L GPR3 GPRC5B GRAMD1A GRN GSTA4 GSTZ1 GTF3C1 H4C2 HBB HDC HECW2 HFE HIC1 HIVEP3 HMBOX1 HMGCR HOXB5 HR HS3ST3A1 HS3ST5 HS6ST2 HSD17B11 ICA1 ID2 IDH3B IER3 IFITM2 IFNE IHH IKBKG IL13RA1 IL1B IL21 IL25 IL7 IL7R INPP5F IP6K2 IRX3 ITGA5 ITGB3 ITSN2 IVNS1ABP JAM3 JMJD1C KCNAB2 KCNIP2 KCNJ6 KCNN2 KDM4B KDM4C KIT KLRC4-KLRK1 KMO KRT33B KRT5 LCK LCOR LCP1 LDLR LEP LEPROT LGALS3 LGMN LIF LILRB2 LIMA1 LPA LPCAT3 LRP1 LTF LYPD5 MALT1 MAN1C1 MAP1A MAP3K1 MAP3K13 MAP3K14 MAP3K4 MAPK1 MAPRE1 MARCHF1 MARCHF6 MATN3 MBL2 MCM3 MDH1 MEGF6 MFNG MIOS MMP15 MMP26 MNS1 MOSMO MPP1 MPV17L MRC2 MSANTD3 MSMB MSRB1 MSX2 MTARC1 MTERF4 MTHFS MYB MYF6 MYH9 MYL12B MYL4 MYO10 MYRF N4BP1 NAA38 NDOR1 NDUFB5 NECAP1 NEFL NF1 NFATC1 NFATC4 NIBAN1 NINJ1 NIPBL NOC2L NOL4 NOTCH4 NOTO NPNT NR2F6 NRG4 NT5C2 NUP62 OAS3 OOSP2 OR2T33 OR4D2 ORC6 OSBPL1A OSCP1 OXTR P2RX5 P2RX7 P2RY13 PAM PCGF5 PDCD10 PDPK1 PER1 PGLYRP1 PHB1 PHB2 PHLPP1 PIAS1 PICALM PIK3R1 PIK3R4 PINK1 PKP2 PLA2G12A PLA2G1B PLLP PLPPR1 PLSCR4 PMEPA1 PNP POC1A POFUT1 POGLUT2 POMZP3 PON2 POU2F3 POU3F1 POU3F3 POU3F4 PPBP PPP1R12A PPP1R9B PRDX6 PREX1 PRIM2 PRKAA1 PRKCD PROX1 PRR16 PSMA7 PSMD12 PSMD4 PSTPIP1 PTH1R PTPN11 PTPRF PTPRM PURB PUS1 RAB10 RAB32 RAB5B RAB8B RAC1 RANBP2 RANBP9 RAPGEF2 RARRES1 RASSF2 RAVER1 RBCK1 RBMY1D RECK REL RER1 RET REXO2 RNF13 RNF214 RPAP1 RPL6 RPRM RPS14 RPS23 RPS27A RSAD2 RUNX1 RYBP S100A11 S100A2 SASH1 SCCPDH SCFD2 SCGB2A1 SDC1 SEC13 SEC24B SEMA3F SEMA7A SERPINE1 SETD2 SETD7 SFTPB SGK3 SHISA6 SLC12A1 SLC15A3 SLC17A7 SLC18A2 SLC25A48 SLC35B1 SLC75A1 SMAD4 SMIM12 SMOC1 SMPD3 SMPDL3A SNRPC SNRPD3 SNX10 SNX16 SON SP100 SP140 SP3 SP6 SPINK4 SPOCK2 SPPL2C SSBP3 STAM STAT5A STC1 STRAP STT3A STUB1 SUDS3 SUMO2 SYNDIG1 TASOR2 TBC1D4 TCEAL3 TCIRG1 TDP2 TDRD7 TF TFEC TGFA TGFB1 THOC6 TIMM10 TIMP3 TLR7 TM2D1 TM4SF1 TMEM125 TMEM69 TMEM88 TNF TNFAIP2 TNFSF10 TNFSF4 TNNT3 TP53INP1 TRIM2 TRIM32 TRPV2 TSC22D1 TSLP TUBB2B TUBGCP3 UBE2C UBE3A UFM1 UGDH UPK2 USP17L2 UTS2 VARS1 VPS37B WBP1L WDR75 WNT2 WT1 YES1 YIPF1 YJU2B ZBP1 ZFYVE16 ZNF492 ZNF521 ZNF668 ZPBP2
Column: EMS117977-supplement-Supplementary_Data2.xlsx-6235_preselected_GeneSets-Unnamed_248
Caption: run the final BubbleMap analysis, we used a total of 24 selected gene sets (**Supplementary Data 2**)

Genes (465): AAMP ABCC11 ACAN ACTN1 ADAM23 ADAM8 ADM AGBL5 AKAP13 AKT1S1 ALDH5A1 ANKRD17 ANKRD6 ANO6 ANXA1 ANXA7 AP3B2 ARAP3 ASH2L ATP5F1D ATP5MC1 ATP6V1E1 ATRX AVP AXIN2 BABAM2 BAX BBC3 BMP4 BRINP3 BTG3 BUB1B C11orf87 C1orf210 C21orf91 C5 C8B CACNB3 CACNG3 CACYBP CADM4 CALCR CALR CAMK1D CAMSAP2 CASP8 CATSPERT CAV1 CAVIN2 CBL CCL3L1 CCL4L2 CCN4 CD300LG CD46 CDAN1 CDC20 CDH3 CDH4 CDK1 CDK4 CELA1 CENPA CENPE CENPT CEP120 CEP162 CEP250 CEP95 CFD CHST11 CKS1B CLDN7 CLDN9 CLIC3 CLIP2 CLPTM1 CLPX CNNM1 COA7 COBL COL13A1 COL27A1 COL4A6 COX8A CREB5 CRIM1 CRK CRLF1 CSNK2B CTSC CTSH CTSK CTTNBP2NL CXCR2 CYBB CYTIP DAAM1 DACT3 DCT DCTPP1 DCX DDOST DENND6A DEPDC1B DESI1 DIRAS2 DKKL1 DLST DRD2 DRG1 DSTN DTX1 E2F5 EDNRB EFNA1 EFNB2 EGR3 EHBP1L1 EMCN EN1 ENDOG EPYC ERBB2 ERG ESCO1 EVX1 EXOC3 EXOC3L1 EXOSC1 F11R F2RL1 FAF1 FAM133B FAM168B FAM91A1 FBXO33 FBXO43 FEZF2 FGF10 FGF14 FHIT FIGN FKBP4 FMR1 FOXO1 FSHB FUS FYN FZD1 GAB2 GALNT10 GCAT GLP2R GNB4 GNG12 GPR107 GPSM2 GRB10 GRHL3 GSPT1 GSTM1 GTF3C4 H4C11 HDAC2 HDAC5 HIF3A HKDC1 HLA-A HLA-DRB3 HMGN3 HOXB6 HPCA HPS6 HRH4 HS6ST1 HS6ST3 HTR7 IARS2 ID1 ID2 IDH2 IFI35 IFIH1 IFIT5 IFT81 IGF1 IGFBP4 IKZF1 IL13 INPP5K IPO13 IRAK1 IRF1 IRF2BPL ITGB1 ITGB2 IYD JAK1 JAM3 KCNE3 KCNK4 KCNT1 KDM6A KLK1 KLRC4-KLRK1 KMT5B KNG1 KPNA2 KRT16 LAYN LGALS3BP LGALS9 LGALSL LGR4 LIN28A LOXL1 LPIN1 LTBP1 LUZP1 LY6D LYN LYSET MALT1 MANF MAP1A MAP2K5 MARCHF6 MB MC3R MC4R ME1 MED13 MEX3B MIF MIF4GD MOB3C MPPED2 MRPL36 MRPL4 MSI1 MST1R MSX1 MT1E MTA3 MTARC1 MTPN MTREX MUC17 MUC5B MYCL MYH10 MYLIP NADK NAV2 NCKAP1L NDNF NDUFA13 NEDD4L NEFH NENF NF1 NFATC3 NFATC4 NIPBL NKG7 NME3 NME7 NOTCH3 NPAS2 NPTX1 NPTX2 NR3C2 NRG1 NRTN NSUN5 NUAK1 NUP50 OASL OGG1 OR2M7 OR4C3 OSBPL1A OTX2 P4HTM PALM2AKAP2 PCGF5 PCSK5 PDCD10 PDCD2L PDCD4 PDIA6 PDLIM2 PDZD4 PELI1 PELI2 PES1 PF4 PFKL PFN2 PGR PHLDA2 PIK3R3 PIP4K2B PLA1A PLCD1 PLCD3 PLOD2 PLPP3 PLPPR1 PLSCR1 PLTP POLR2G POU2F2 PPM1A PPM1F PPP1R9B PRDM10 PRDM12 PRDM13 PROC PRPF18 PSMA3 PSMA6 PSMB9 PSMD1 PSMD14 PSME4 PTK2B PTPN12 PTPN13 PXK RAB1A RAC2 RALGDS RANGAP1 RANGRF RDH10 RETREG2 RGMA RHOB RHOV RIMOC1 RPH3A RPL13A RPL36A RSF1 RUNX2 RXRA S100A6 SACM1L SCG2 SCN11A SCN8A SDR42E1 SEMA4A SERPINB8 SESN3 SGCG SH3BP4 SLC16A3 SLC1A3 SLC22A2 SLC25A22 SLC25A4 SLC2A6 SLC35A5 SLC39A6 SLC4A7 SLC5A7 SLC66A2 SLC6A12 SMPD3 SNCAIP SNRPC SNX10 SNX16 SNX3 SNX6 SON SOX14 SP8 SPCS3 SPTBN2 SPTBN4 SPTBN5 STC2 STXBP6 SWT1 SYN1 SYT13 TAC1 TBCE TBL1X TBL1XR1 TBXAS1 TCF7L2 TDO2 TEAD4 TEX11 TEX2 TGFBR3 TGIF1 TIMM22 TIMM8A TLR9 TMBIM6 TMEM127 TMEM150A TMEM35A TMEM39A TNFSF11 TNFSF18 TNFSF8 TNNT2 TONSL TOP2A TOR1B TP63 TRAF4 TRIB1 TRPV3 TSC1 TSPAN1 TSPO UBE2L3 UBE3A UBE4B UBL5 UBR5 UGT3A1 UNC93B1 UPF3B UQCRH URGCP UTS2B UXS1 VAMP8 VANGL1 VAV1 VDR VEGFD VGLL3 VPS26A VTCN1 WBP1L WNT16 WSB2 WWP1 XRCC3 YRDC YWHAZ ZAP70 ZBTB16 ZDHHC18 ZEB1 ZFPM2 ZNF117 ZNF318 ZNF668 ZNF705G ZNF746 ZNF804A ZNF827 ZNF85
Column: EMS117977-supplement-Supplementary_Data2.xlsx-6235_preselected_GeneSets-Unnamed_249
Caption: run the final BubbleMap analysis, we used a total of 24 selected gene sets (**Supplementary Data 2**)

Genes (460): ACAN ACBD5 ACOT13 ACSL3 ACTR1B ACVR1 ACVR2A ACY1 ADAM8 ADAMTS2 ADM ADRB1 AGPS AGTR1 AKAP10 AKTIP ALOX5AP ALPK1 AMIGO1 ANPEP ANXA1 AP3M1 APC ARSJ ATP5MC3 ATP8B2 ATXN10 AVPR1A AVPR1B B3GALT2 BACH1 BAX BCKDHA BEST3 BICRAL BLCAP BMPR1B BOLA1 BRAF BRINP3 BRSK2 BSG BTAF1 BTNL9 C16orf86 C1GALT1C1 C1orf21 CA4 CABLES1 CACNA2D1 CACNB2 CACNG2 CAMKMT CAPG CAPRIN1 CBFA2T2 CCDC102A CCDC38 CCL19 CCL3 CCNE2 CCR2 CD247 CD5 CD74 CD82 CDC14B CDC27 CDC42 CDK9 CDKL3 CDX2 CEBPA CEBPE CELF4 CELF6 CELSR3 CHD6 CHMP3 CHRM5 CHST3 CKAP5 CLEC4A CMC2 CNGA4 COL13A1 COL27A1 COPRS CREB3L1 CREB5 CRH CRYAB CSF1R CTBP2 CTSD CUX1 CXCL12 CXCL2 CYP2E1 DAP DAPK1 DAPK3 DARS2 DBH DCX DDX19B DDX27 DDX3X DEFB103B DEFB126 DGAT2 DHX40 DISP1 DLGAP3 DLST DNAJB1 DNAJB11 DNPEP DPEP1 DPYSL2 DTX3 EBF1 EDN2 EGR2 EIF4EBP2 EML4 ENO3 ENPEP ENTREP1 EOMES EPB41L1 EPO EPS15 ESM1 ESRP2 ESS2 ETFDH ETFRF1 EXOC6 F2RL1 FABP1 FAM168B FAM174A FAM174B FARP2 FBLN5 FBXL13 FBXO32 FGD4 FH FICD FMNL3 FMOD FUCA1 FUS FZD10 GABARAPL2 GAK GALE GALNT2 GATA1 GATA3 GGNBP2 GINS1 GJB2 GLIPR2 GLIS2 GLYCTK GMPPB GNAT1 GNL3 GOSR1 GPAM GPC3 GPIHBP1 GPR119 GPR137B GPR3 GRIA1 GRIA3 GRID2 GSTA4 H2AZ1 H2AZ2 H3C1 HAPLN4 HAVCR2 HBA1 HDAC8 HDDC2 HEMK2 HERC6 HID1 HMMR HRG HS2ST1 HS3ST5 HS6ST3 HSPD1 HTT IDS IER5L IFI30 IFIH1 IFNA13 IFNA8 IFT46 IGF1R IGFBP6 IL10RB IL18 IL5RA ING1 IPO5 IRF1 ITGA6 ITGB5 JAKMIP1 JCHAIN KCNA6 KCNK5 KCNN2 KDM6B KIF2A KLRK1 KRT8 KRTAP9-2 LAG3 LAMB2 LAT LBH LDHC LETM2 LGALS1 LGMN LHX4 LMNB1 LONRF3 LRRC49 LRRC8A LUC7L3 LYPD3 MAF MAK MAP1A MCL1 MED13 MELTF METTL25B MEX3C MME MPPED2 MRPL4 MRPL46 MRPS14 MRPS18B MSI2 MTHFD2 MTRR MYL4 MYRF NAV3 NCF2 NCK1 NDFIP1 NDP NDRG2 NDUFB6 NEDD4 NEDD4L NFAT5 NFATC1 NFATC4 NFIX NIPBL NISCH NPFFR1 NPTX1 NR2F2 NRBF2 NTF3 NUDT21 OAS2 ODF4 OPRD1 OR2G6 OR4S1 ORC6 P4HTM PAEP PAFAH1B2 PAK1 PAK2 PAM PARM1 PC PDCD1 PDE11A PDE8A PDK4 PDZK1IP1 PHB2 PIK3CD PIPOX PITX2 PKD2L1 PKMYT1 PLCD1 PLPP3 PLPPR4 PLXDC2 PNOC PNPLA4 POLE2 POSTN POU2F1 POU2F3 PPM1A PPP1R18 PRDM1 PRDM10 PRDM12 PRDX6 PRICKLE1 PRKACG PRKCH PRMT5 PROCR PSMA5 PSMF1 PTGIS PTGS2 PTPRF PXN PYCR2 PYDC1 QRICH1 RAB1A RAB27A RACGAP1 RAF1 RAP2A RAPGEF6 RASL11B RB1 RBPJ RCAN2 RCBTB1 RELB RETREG1 RFX1 RFX4 RGS17 RIPK3 RNF217 RNH1 RPL12 RPL8 RPS25 RUNX2 SACK1G SARM1 SCG3 SCGN SDC2 SDHC SERPINB5 SGK1 SGK3 SIRT2 SIRT4 SLC11A1 SLC17A3 SLC1A2 SLC25A13 SLC34A1 SLC39A4 SLC39A8 SLC5A12 SLC5A3 SLC6A5 SLC6A9 SMAD1 SMAD3 SMIM8 SMPD3 SNTB2 SNX17 SOCS1 SORT1 SOX4 SP4 SP6 SPAG6 SPARC SPEN SPRY4 SRI STARD3 STOX2 STX6 STXBP2 SULT1E1 SURF1 SYCP1 SYNE4 TACSTD2 TAS2R40 TBC1D1 TCIRG1 TES TF TFF2 TIMCC TMEM238 TMEM50B TMPRSS11F TNF TNS1 TNXB TPCN2 TPM1 TPM2 TPR TRA2A TRIM37 TRIM48 TSLP TSPAN32 TSPOAP1 TSPYL4 TXNIP TYSND1 UBALD2 UBB UBIAD1 UGT8 UNG UPF3A USP10 VANGL2 VAT1L VDR VEGFD VIP VPS26A VPS37B WNT5B WWC1 YWHAE ZBTB1 ZDHHC24 ZEB2 ZFAND2B ZFPM2 ZFX ZFY ZNF716 ZNF746 ZNF771
Column: EMS117977-supplement-Supplementary_Data2.xlsx-6235_preselected_GeneSets-Unnamed_250
Caption: run the final BubbleMap analysis, we used a total of 24 selected gene sets (**Supplementary Data 2**)

Genes (443): ABCA3 ABCA8 ABCC9 ABL1 ACMSD ACTL6A ADAM9 ADAMTS13 ADAMTS6 ADPRHL1 AFF4 AKAP6 AKR1C3 ANTXR1 ANXA11 AP2M1 AQR ARHGAP26 ARHGDIB ASNS ASPNAT ATF5 ATP1B3 ATP9B AVPI1 AVPR1B AWAT2 B3GALT2 B3GLCT BACE1 BAHD1 BCAN BEND4 BEX1 BLVRB BRINP3 C10orf90 C1QTNF5 C1orf116 C9orf152 CADM2 CALML5 CAMK2A CANX CAPN2 CAV2 CBL CCDC71L CCER1 CCL16 CCR2 CD151 CD4 CD40LG CD47 CD48 CD79A CDC20 CDC34 CDCA2 CDH5 CDKN2C CELF2 CELF4 CENPF CEP120 CEP170B CHD2 CHORDC1 CHPF CLCN1 CLCN4 CLEC2B CLSTN3 CLVS1 CNDP2 CNTROB COL4A4 COL5A1 COPE COX7A2 CRB3 CREB3L1 CREB5 CRH CRIM1 CRK CTSB CTSE CTSH CTTN CTTNBP2NL CUEDC2 CX3CL1 CXCL3 CXCL8 CYP3A5 DBN1 DDAH1 DDX5 DENND2C DLG3 DLX3 DNAJB1 DNAJC24 DOCK8 DPP4 DPYSL3 DUSP4 DUSP6 DUT EFNB3 EGLN2 EGLN3 EIF4E EIF5A EMID1 ENO2 ENPP5 EPHA7 EPHX2 ERF ERG ERO1B ETFRF1 EWSR1 EXOSC8 EZR F13A1 FAM174A FAM174B FAM91A1 FANCC FBXO36 FCER1G FEZF2 FMOD FRZB FUT7 G3BP2 GABBR1 GAS6 GCSAM GEN1 GFI1 GLMN GNA11 GNAO1 GNB1 GPC4 GPN3 GPR15LG GPR176 GPR22 GPRC5B GPX1 GRHL3 GRIP2 GSPT2 GSX2 H4C11 HACD4 HDAC11 HIGD2A HLA-A HLA-C HLA-DPA1 HLA-DQB1 HMBOX1 HNRNPC HNRNPH1 HOXA11 HOXA5 HOXC10 HP HS6ST2 ICA1L IDH1 IFITM1 IFNW1 IFT81 IGF1R IGFBP5 IGL IL26 IL3 IL5RA INPP5D INSR IP6K1 IRF3 IRS2 ISCA1 JAK3 KANSL2 KCNJ15 KCNK4 KCNN2 KCNQ5 KDM3A KIF2C KIF9 KLF2 KLF5 KLF7 KLRG2 KLRK1 KMT2A KPNA3 KRTAP11-1 KTN1 LAMA3 LARP6 LGALS8 LGMN LIMD2 LIMS1 LSM12 LSM6 LXN LY6D MACROH2A1 MAP7D3 MAPDA MATN2 MCAM MCFD2 MED13 MEPCE MFN1 MFSD2A MGST3 MOCS1 MSI1 MTMR8 MYLK MYO18A MYO1E MYOF NAPRT NARS2 NCOA6 NCOR2 NDN NECTIN4 NES NF1 NFATC2IP NFIB NGEF NIFK NIPBL NLRP6 NLRX1 NOLC1 NPAS3 NPB NR3C1 NSFL1C NTF4 NTN4 NUAK1 OLFM1 OPA1 OPRK1 OR2A25 OR5K3 OTUD4 OTX2 OVOL2 OXA1L P4HB PCDHGB2 PDE1A PDK3 PDXDC1 PELI2 PEX11B PFN1 PHLPP1 PIAS3 PIK3R1 PIK3R2 PKD2 PLA2G4F PLAC1 PLCD3 PLN PMAIP1 PNMA1 POLR3B POU3F3 POU3F4 PPARG PPM1B PPP1R18 PRDX2 PRKCB PRKCE PRKCQ PRRG2 PRSS23 PRSS35 PRXL2A PSMA6 PSMB8 PSMD2 PSMF1 PSTPIP1 PTGDS PTGER4 PTPRK QRICH1 RAB26 RAB44 RAB4A RAI2 RALB RASL11B RASSF4 RBBP4 RBM10 RETREG2 RFX3 RIMS2 RORA RPL31 RPL5 RPL8 RSRC2 S100P SALL1 SARDH SCN8A SCNM1 SCUBE1 SDHC SEC23B SERPINE2 SFXN1 SH3BGRL2 SH3BP5 SIAE SIAH2 SIRPA SLAMF8 SLC10A4 SLC20A2 SLC25A13 SLC2A1 SLC2A4RG SLC31A1 SLC35B2 SLC35H1 SLC37A2 SLC38A12 SLC39A10 SLC3A2 SLC4A1 SLC7A10 SLFN5 SMAD3 SMG1 SMN1 SNX15 SOX7 SP3 SPEG SPMIP8 SPOCK1 SPRR2B SPTBN4 SRGAP1 SRGAP3 SRP19 SRSF1 SRSF10 STAT1 STOM STXBP2 SUPV3L1 SURF4 SWAP70 SYNPO TAP2 TBC1D5 TEAD4 TFDP2 TGM4 TH THAP3 THRAP3 TIMM9 TLN1 TLR1 TLR10 TLR2 TM7SF3 TMED9 TMEM50B TNF TNFRSF19 TNFRSF21 TNFRSF8 TNFSF9 TNIP2 TNNI2 TP63 TPM3 TRAF1 TRIB1 TRPC3 TSPAN15 TSPAN3 TTC8 TXN UBA52 UBC UBE2QL1 UBE3A UBXN1 USO1 VAV3 VDAC1 VEGFD VPS25 VPS26A VPS26C VPS41 VSIG2 VSTM2A WASF2 WASHC1 WDFY3 WDR73 WIPI1 XIRP2 XPNPEP1 YWHAQ ZBBX ZC3HAV1 ZCCHC24 ZNF668
Column: EMS117977-supplement-Supplementary_Data2.xlsx-6235_preselected_GeneSets-Unnamed_251
Caption: run the final BubbleMap analysis, we used a total of 24 selected gene sets (**Supplementary Data 2**)

Paper: PMC7610367 (part 11 of 42)
